Paper: PMC10179257
Source: Rummagene, which extracts columns of genes from supplementary tables. Genes are given as human symbols even where the study used another organism, and not in the table's order.

Column: ijms-24-08348.nxml--Gene
Caption: concentration of 100 ng/µL. Here, 1 µL of cDNA, 10 pmol of each primer (**Table 3**)  PrimersANG-1VEGFPF4PDGFWASF3LAPTM4BTPM3TAC1GAPDH
Genes (8): ANGPT1, GAPDH, LAPTM4B, PF4, TAC1, TPM3, VEGFA, WASF3
